Paper: PMC11850761 (part 4 of 7)
Source: Rummagene, which extracts columns of genes from supplementary tables. Genes are given as human symbols even where the study used another organism, and not in the table's order.

Column: CTM2-15-e70177-s001.xlsx-Common_DEGs-Unnamed_8
Genes (1066): ABCA3, ABCA6, ABCA8, ABCC6, ABI3BP, ABLIM3, ACACB, ACKR4, ACOXL, ACP5, ACSL4, ACSL5, ACSS3, ACTA2, ACVRL1, ADA2, ADAMTS8, ADAMTS9, ADAMTSL3, ADARB1, ADCY4, ADCY9, ADGRD1, ADGRE1, ADGRE5, ADGRF5, ADGRG6, ADGRL4, ADH1B, ADRB1, ADRB2, AFF3, AGER, AGPAT4, AGR3, AGTPBP1, AGTR1, AGTR2, AHCYL2, AIF1, AIF1L, AKAP12, AKAP13, ALDH1A2, ALDH2, ALKAL2, ALOX5, ALOX5AP, AMIGO2, ANG, ANGPT1, ANGPTL1, ANK2, ANKRD29, ANOS1, ANPEP, ANXA3, ANXA6, AOC3, AP1S2, APBB1IP, APH1B, APOC1, APOLD1, AQP1, AQP3, AQP4, ARAP2, ARAP3, ARFGEF3, ARHGAP15, ARHGAP18, ARHGAP20, ARHGAP24, ARHGAP25, ARHGAP29, ARHGAP44, ARHGAP45, ARHGAP6, ARHGDIB, ARHGEF2, ARHGEF3, ARHGEF6, ARID4A, ARL6IP5, ARMCX1, ARRB1, ASAH1, ASPA, ATOH8, ATP10A, ATP11A, ATP13A4, ATP1A2, ATP2C2, ATP8A1, AXL, B3GNT7, BCAM, BCHE, BDH2, BHLHE41, BIRC3, BKGD, BLTP1, BMP2, BMPR2, BORCS7, BTBD9, BTC, BTG2, BTK, BTNL9, C14orf132, C16orf54, C16orf89, C1QA, C1QC, C1QTNF7, C1orf116, C1orf162, C1orf198, C2, C3, C4A, C4B, C4BPA, C5, C5AR1, C7, CA13, CA3, CA4, CAB39L, CABLES1, CACNA1D, CACNA2D2, CADM1, CADPS2, CALCRL, CALHM2, CAMK2N1, CAPN3, CAPN8, CARD8, CAT, CAV1, CAV2, CAVIN2, CBX7, CCDC102B, CCDC68, CCDC69, CCDC85A, CCDC9B, CCN2, CCN5, CCND3, CCR1, CCR2, CCRL2, CD151, CD163, CD300LF, CD302, CD36, CD47, CD52, CD53, CD55, CD59, CD69, CD74, CD81, CD83, CD84, CD86, CD93, CDH5, CDH6, CDKN1C, CDO1, CEACAM6, CEBPD, CELF2, CEMIP2, CEP112, CFAP221, CFD, CFI, CFL2, CFLAR, CFTR, CGN, CGNL1, CHI3L2, CHIA, CHRDL1, CISH, CITED2, CLDN11, CLDN18, CLDN5, CLEC10A, CLEC12A, CLEC14A, CLEC1A, CLEC3B, CLIC2, CLIC3, CLIC5, CLU, CNR1, CNRIP1, CNTN4, COBL, COL13A1, COL14A1, COL4A3, COL4A4, COL6A5, COL6A6, COL8A1, COLEC12, COTL1, COX7A1, CPA3, CPAMD8, CPEB3, CPEB4, CPED1, CPM, CPQ, CRACDL, CREBRF, CRIP1, CRIP2, CRISPLD2, CRTAC1, CRYL1, CSF1R, CSF2RB, CSF3R, CSRNP1, CSRP1, CST3, CST7, CTDSPL, CTSD, CTSE, CTSH, CTSO, CTSS, CXCL16, CXCL17, CYB5A, CYBB, CYBRD1, CYFIP2, CYP27A1, CYP2U1, CYP4B1, CYP4V2, CYRIA, CYSLTR1, CYSTM1, CYYR1, DAAM2, DAB2, DAPK1, DAPK2, DCHS1, DCN, DCSTAMP, DDAH1, DENND2A, DENND3, DENND4C, DEPP1, DISP1, DIXDC1, DKK2, DLC1, DMBT1, DNALI1, DOCK10, DOCK11, DOCK2, DOCK4, DOCK8, DPEP2, DPP4, DPT, DPYD, DPYSL2, DRAM1, DTX4, DUOX1, DUSP1, DUSP6, DUSP8, EBF1, ECM2, ECRG4, EDNRA, EDNRB, EFEMP1, EGFL7, EIF4E3, ELAPOR2, ELMO1, EMB, EMCN, EMP2, ENG, ENPP2, ENPP4, ENTREP1, EPAS1, EPB41L2, EPB41L4A, EPB41L5, EPDR1, EPOR, ERG, ESAM, ESYT3, ETS1, ETV1, EVI2A, EVI2B, F8, FABP4, FAM107A, FAM107B, FAM149A, FAM162B, FAM184A, FAM20A, FAM241A, FAS, FAT3, FAT4, FAXDC2, FBLN5, FBP1, FCER1A, FCER1G, FCGR2A, FCGRT, FCHO2, FERMT2, FERMT3, FGD2, FGD3, FGD4, FGD5, FGF7, FGFR4, FGG, FGL2, FGR, FHL1, FHL5, FIBIN, FIG4, FILIP1, FILIP1L, FLRT3, FLVCR2, FMO2, FMO5, FNIP2, FOLR1, FOLR2, FOS, FOSB, FOXA2, FOXF1, FOXP1, FPR3, FRMD3, FRMD4A, FRZB, FUCA1, FXYD6, FYCO1, FYN, FZD4, GAB2, GAB3, GABRB2, GADD45B, GALNT10, GAS6, GAS7, GATA2, GATA6, GBP3, GCA, GDF10, GGT1, GGTA1, GGTLC1, GIMAP1, GIMAP2, GIMAP4, GIMAP5, GIMAP6, GIMAP7, GIMAP8, GJA4, GK, GLCCI1, GLDN, GLIPR2, GLIS2, GLRX, GMFG, GNAQ, GNG11, GNG2, GPD1, GPD1L, GPM6A, GPR183, GPR65, GPRC5A, GPX3, GRAMD2A, GRIA1, GRK5, GSAP, GSTM5, GUCY1A2, GYPC, HACD4, HAVCR2, HBA2, HBB, HDC, HGF, HHIP, HLA-DMA, HLA-DMB, HLA-DOA, HLA-DPA1, HLA-DQA1, HLA-DQA2, HLA-DQB1, HLA-DQB2, HLA-DRA, HLA-DRB1, HLA-E, HLF, HLX, HMCN1, HNMT, HOPX, HPCAL1, HPGD, HPGDS, HSD17B11, HSD17B4, HSD17B6, HSDL2, HSPA12B, HSPB8, HYAL1, ICAM1, ICAM2, ID2, ID4, IFIT1, IFIT2, IFIT3, IFIT5, IFT57, IGFBP7, IGIP, IGSF10, IGSF6, IKZF1, IL10RA, IL11RA, IL18R1, IL1R1, IL33R, IL6R, IL6ST, IL7R, INMT, IQGAP2, IQSEC1, IRAG1, IRAK3, IRF8, ITGA1, ITGA8, ITGA9, ITGAL, ITGAM, ITGB2, ITGBL1, ITM2A, JADE1, JAM2, JAM3, JAML, JCAD, JCHAIN, JDP2, JMJD1C, JUN, JUND, KANK2, KANK3, KAT2B, KCNAB1, KCNJ8, KCNK3, KCNQ1, KCNT2, KCTD12, KDR, KIAA0040, KIF13B, KL, KLF2, KLF6, KLF9, KLHDC1, KLHL6, KMO, KRT7, LAIR1, LAMA2, LAMB2, LAMP3, LAPTM5, LAT2, LATS2, LCP1, LDB2, LEPR, LEPROT, LHFPL6, LIFR, LIMCH1, LIMD1, LIMS2, LIPA, LIPH, LMBRD1, LMO2, LMO3, LMO7, LMOD1, LPCAT1, LPIN2, LPXN, LRCH2, LRRC32, LRRC36, LRRFIP1, LRRK2, LRRN4, LST1, LTA4H, LTBP2, LURAP1L, LY86, LYVE1, LYZ, MACF1, MACROD2, MAGI1, MAGI3, MAL, MAMDC2, MAN1C1, MAOA, MAP2, MAP3K3, MAP3K8, MAPRE2, MARCO, MBIP, MBNL2, MCEMP1, MCTP1, MEF2C, MFAP4, MFNG, MFSD2A, MGAT4A, MGLL, MGP, MICAL2, MITF, MLKL, MLPH, MMRN2, MNDA, MOB3B, MPDZ, MPEG1, MPP1, MRAS, MRC1, MS4A4A, MS4A6A, MS4A7, MSLN, MSR1, MSRB3, MT1M, MTARC2, MTHFR, MTURN, MUC1, MUC15, MVB12B, MXD4, MYADM, MYCT1, MYH10, MYO15B, MYO1B, MYO5C, MYO9A, MYOCD, MYRF, MYZAP, N4BP2L1, NAPSA, NCF4, NCKAP1L, NCOA7, NDNF, NEBL, NEDD4L, NEDD9, NES, NEXN, NFASC, NFATC2, NFIB, NFIX, NFKBIZ, NINJ2, NKX2-1, NLRC4, NNMT, NOSTRIN, NOTCH4, NPC2, NPR1, NR2F1, NR3C1, NR3C2, NR4A1, NR4A2, NR4A3, NRGN, NRROS, NTN4, OCLN, OGN, OLFML3, OLR1, OSCAR, OTULINL, P2RY14, PAG1, PALM2AKAP2, PAPSS2, PAQR5, PAQR8, PARD3B, PARD6B, PARM1, PARVA, PARVG, PCDH17, PCDH9, PCDHA10, PCDHA11, PCDHA12, PCDHA2, PCDHA3, PCDHA4, PCDHA6, PCDHA7, PCDHAC1, PCDHAC2, PDE4A, PDE4B, PDE4D, PDE4DIP, PDE5A, PDE7B, PDK4, PDLIM2, PDZD2, PEAK1, PEBP4, PECAM1, PEG3, PER1, PGC, PGM5, PGR, PHACTR2, PID1, PIEZO2, PIGR, PIK3R5, PIP5K1B, PKDCC, PKNOX2, PLA1A, PLA2G10, PLA2G1B, PLA2G4C, PLAAT3, PLAAT4, PLAC8, PLAC9, PLCE1, PLCL2, PLEKHB1, PLEKHH2, PLN, PLPP3, PLSCR4, PLXNA2, PLXNC1, PLXND1, PMP22, PNMA2, PNPLA6, PODN, PODXL, PON3, PPARGC1A, PPM1K, PPP1R12B, PPP1R14A, PRDM16, PRELP, PREX2, PRICKLE2, PRKAR2B, PRKCB, PRKCE, PRKCZ, PRKG1, PRR15L, PRTG, PTGDS, PTGER4, PTGIS, PTPN21, PTPRB, PTPRC, PTPRE, PTPRG, PTPRM, PTPRN2, PTPRO, QKI, QSOX1, RAB11FIP1, RAB11FIP2, RAB17, RAB20, RAB27A, RAB8B, RAI2, RALGAPA2, RAMP3, RAP1A, RAPGEF2, RARA, RASA4, RASEF, RASL12, RASSF2, RASSF3, RBMS3, RBPMS, RCSD1, RECK, REEP1, REPS2, RERG, RETN, RFTN1, RGCC, RGL1, RGL3, RGS3, RGS5, RHEX, RHOB, RHOBTB2, RHOJ, RHOU, RILPL2, RMDN2, RNASE1, RNASE4, RNF125, RNF145, ROBO2, ROBO4, ROR1, RORC, ROS1, RPS6KA2, RRAD, RTKN2, RUNDC3B, RUNX1T1, RXFP1, S100A4, SAMD9L, SAMHD1, SASH1, SCARA5, SCARF1, SCEL, SCGB3A1, SCGB3A2, SCN1A, SCN4B, SCNN1B, SDC2, SDC4, SDCBP, SDR16C5, SEC22C, SECISBP2L, SELENBP1, SELENOP, SELP, SELPLG, SEMA3B, SEMA3G, SEPTIN4, SERINC1, SERPINA1, SERPING1, SESN1, SESTD1, SFTA2, SFTPA1, SFTPA2, SFTPB, SFTPC, SFTPD, SFXN3, SGCD, SGMS2, SH2D3C, SH3BGRL, SH3BGRL2, SH3BP5, SH3D19, SH3KBP1, SHANK2, SHANK3, SHE, SHROOM3, SHROOM4, SIDT2, SIGLEC1, SIK2, SLA, SLAIN1, SLC11A1, SLC15A3, SLC16A4, SLC16A5, SLC1A1, SLC22A3, SLC24A3, SLC26A9, SLC27A3, SLC34A2, SLC35A1, SLC39A8, SLC40A1, SLC46A2, SLC46A3, SLC47A1, SLC4A4, SLC7A2, SLC7A7, SLC8A1, SLCO2A1, SLCO2B1, SLIT2, SLIT3, SMAD6, SMAD9, SNED1, SNRK, SNTB1, SNX25, SNX30, SOBP, SOD3, SORBS1, SORBS2, SORT1, SPARCL1, SPATA13, SPATA18, SPATA6, SPOCK2, SPON1, SPRED1, SPRY1, SPRY4, SPTBN1, SRGN, SSH2, ST3GAL5, ST3GAL6, ST6GALNAC3, ST7, STAC, STARD13, STARD9, STEAP4, STK17B, STOM, STX12, STX2, STX7, STXBP1, SULT1A1, SULT1A2, SUSD2, SVEP1, SYBU, SYNC, SYNE1, SYNPO, SYNPO2, TACC1, TAGAP, TAGLN, TAPT1, TBC1D9, TBX2, TBX5, TBXAS1, TCEAL2, TCEAL7, TCF21, TCIM, TDRD10, TENT5A, TENT5C, TFEC, TFPI, TGFBR2, TGFBR3, THBS1, THEMIS2, THSD4, THSD7A, TIE1, TIMP2, TIMP3, TJP1, TLE2, TLR4, TLR8, TM4SF18, TM6SF1, TMC5, TMED5, TMEM100, TMEM108, TMEM119, TMEM125, TMEM163, TMEM170B, TMEM178A, TMEM204, TMEM243, TMEM245, TMEM273, TMEM47, TMPRSS2, TMT1A, TNFRSF19, TNFRSF1B, TNFSF13, TNFSF13B, TNNC1, TNS1, TNS2, TNS3, TNXB, TPK1, TPPP3, TRAK2, TREM1, TREM2, TRIB1, TRIM22, TRPC6, TRPV2, TSC22D1, TSC22D3, TSPAN12, TSPAN4, TSPAN8, TTC28, TTN, TUBA1A, TXNDC11, TXNIP, TYROBP, UACA, UBA7, UBL3, UNC13B, USP53, UTRN, VAMP5, VASN, VEGFD, VEPH1, VGLL3, VIM, VIPR1, VNN2, VSIG2, VSIG4, VSIR, VWA5A, VWF, WFDC1, WFS1, WIF1, WWC1, WWC2, ZBED3, ZBTB16, ZBTB20, ZBTB46, ZCCHC24, ZEB2, ZFPM2, ZMAT1, ZNF106, ZNF331, ZNF385B, ZNF677, ZNF704

Column: CTM2-15-e70177-s001.xlsx-Common_DEGs-Squamous_cell_carcinoma-Stage_II
Genes (823): ABCA13, ABCC1, ABCC5, ABTB3, ACKR3, ACTL6A, ACVR1C, ADA, ADAM23, ADD2, ADGRF4, ADH7, ADM, ADSL, AHCY, AHNAK2, AIMP2, AK4, AKR1B10, AKR1C1, AKR1C2, AKR1C3, ALDH3A1, ALDH3B2, ALDOA, ALDOC, ALG3, ALKBH2, ALYREF, AMMECR1, ANLN, ANXA8, APOBEC3B, ARHGEF4, ARL4D, ARTN, ASPM, ATAD2, ATP11B, ATP13A3, ATP23, ATP2A2, ATP5MC1, AUNIP, AURKA, AURKB, B3GNT5, B4GALT4, BAIAP2L1, BCL11A, BDH1, BIK, BIRC5, BLM, BMAL2, BMP7, BNC1, BOLA3, BOP1, BRCA1, BRCA2, BRI3BP, BRIP1, BRIX1, BUB1, BUB1B, BYSL, BZW2, CA12, CA9, CACNA2D3, CALB1, CAPNS2, CARM1, CBLC, CCDC138, CCDC150, CCDC34, CCDC86, CCL26, CCNA2, CCNB1, CCNB2, CCNE1, CCNE2, CCT3, CCT4, CCT6A, CD109, CDC20, CDC25A, CDC25C, CDC45, CDC6, CDCA2, CDCA3, CDCA4, CDCA5, CDCA7, CDCA8, CDCP1, CDH1, CDK1, CDK4, CDK5R1, CDKN3, CEL, CELSR2, CENPA, CENPE, CENPF, CENPH, CENPI, CENPK, CENPL, CENPM, CENPN, CENPO, CENPU, CEP152, CEP55, CEP76, CERS3, CFAP20DC, CFAP251, CHAC2, CHAF1A, CHEK1, CHEK2, CHP2, CHRM3, CHTF18, CKAP2, CKAP4, CKAP5, CKMT1A, CKMT1B, CKS1B, CKS2, CLCA2, CLDN1, CLNS1A, CLSTN1, CMAS, CMSS1, CNFN, CNTNAP2, COA6, COCH, COL11A1, COL17A1, COL4A6, COL7A1, CPSF3, CSE1L, CSRP2, CSTA, CSTF2, CTSV, CXCL14, CYP2S1, CYP4F2, CYP4F3, DAPL1, DBF4, DCAF13, DCUN1D1, DCUN1D5, DDIAS, DDIT4, DDR1, DDX39A, DDX55, DEPDC1, DEPDC1B, DEPDC7, DGKA, DIO2, DIP2B, DKC1, DLG1, DLGAP5, DLX6, DMRT2, DMRTA2, DNA2, DNAJB11, DNAJC9, DNMT3A, DNMT3B, DNPH1, DPP3, DQX1, DROSHA, DSC2, DSC3, DSCC1, DSG2, DSG3, DSN1, DSP, DTL, E2F7, E2F8, ECT2, EEF1AKMT4, EFNA4, EFS, EGLN3, EHHADH, EIF3B, EIF4EBP1, ELOVL6, EMC9, ENO1, EPHB3, EPN3, ERCC6L, ERO1A, ESPL1, ESRP1, EXO1, EXOSC3, EXOSC4, EYA2, EZH2, F12, F2RL1, F2RL2, FAM162A, FAM169A, FAM220A, FANCA, FANCD2, FANCG, FANCI, FASTKD4, FAT2, FBL, FBN2, FBXO32, FBXO41, FBXO45, FEN1, FERMT1, FGF11, FGFBP1, FIGNL1, FKBP4, FLAD1, FOXE1, FOXM1, FOXRED2, FRMD6, FSCN1, FSTL5, FXR1, FXYD3, G2E3, GALNT14, GAPDH, GART, GCAT, GCLC, GCLM, GCSH, GDA, GDAP1, GEMIN2, GEN1, GGCT, GGH, GINS1, GINS2, GINS3, GJB3, GJB5, GJB6, GMNN, GMPS, GNPNAT1, GOLGA8A, GPC1, GPHRA, GPHRB, GPI, GPR87, GPX2, GPX7, GREM1, GRHL1, GRHL3, GRIN2D, GRIP1, GSDMC, GTPBP8, GTSE1, H2AC8, H2AX, H2BC5, H2BC7, HDHD5, HELLS, HES1, HES2, HILPDA, HJURP, HMGA2, HMGB3, HMMR, HOMER3, HOXA1, HOXA10, HOXB7, HOXC6, HOXC9, HOXD10, HOXD11, HPRT1, HRAS, HS3ST3A1, HS6ST1, HS6ST2, HSD17B1, HYLS1, IDH2, IGF2BP2, IGF2BP3, IGFBP2, IGFBP3, IGSF9, IL36G, ILF2, INTS13, IQGAP3, IRF6, IRX4, ITGA6, ITGB4, ITGB8, IVL, JAG1, JAG2, JPT1, JPT2, JUP, KCNK1, KCTD1, KDELR3, KDM5B, KIF11, KIF14, KIF15, KIF18A, KIF18B, KIF20A, KIF21A, KIF23, KIF2C, KIF4A, KIFC1, KLC3, KLF5, KLHL13, KNL1, KNSTRN, KNTC1, KPNA2, KREMEN1, KRI1, KRT10, KRT13, KRT14, KRT15, KRT16, KRT17, KRT19, KRT5, KRT6A, KRT6B, KRTCAP3, KRTDAP, LAD1, LAGE3, LAMA1, LAMC2, LCLAT1, LDHA, LDLRAD3, LEF1, LGALS7, LGALS7B, LIG1, LMNB1, LMNB2, LPAR3, LRATD1, LRP8, LRRC1, LRRC8D, LSG1, LSM5, LSM7, LSR, LTB4R, LY6D, LY6K, LYPD3, LYPD6B, MACROH2A2, MAD2L1, MAGEA3, MAGEA6, MAGEF1, MAP3K13, MAPK6, MARK1, MARVELD3, MCM10, MCM2, MCM3, MCM4, MCM5, MCM6, MCM7, MCM8, MELK, MELTF, MICAL3, MICALL1, MIS18A, MKI67, MLLT11, MMP1, MMP10, MMP11, MMP12, MMP14, MMP3, MNAT1, MORC2, MPHOSPH9, MRAP2, MRGBP, MRPL12, MRPL3, MRPL36, MRPL4, MRPL47, MRPS12, MSH6, MSI2, MSTO1, MTCL1, MTFP1, MTFR2, MTIF2, MUCL1, MXRA5, MYBL2, MZT2A, MZT2B, NAV1, NCAPD2, NCAPG, NCAPG2, NCAPH, NCBP2, NCBP2AS2, NDC1, NDC80, NDRG1, NDUFS6, NEB, NECTIN1, NECTIN4, NEK2, NELFCD, NETO2, NHERF1, NHS, NIFK, NIPSNAP1, NIT2, NME1, NME2, NOP56, NOX4, NPM3, NR2C2AP, NRARP, NRIP3, NSUN2, NTRK2, NTS, NUDT1, NUDT11, NUF2, NUP107, NUP155, NUP205, NUP37, OIP5, OLA1, OPA1, ORC5, ORC6, OVOL1, P3H4, PAFAH1B3, PAICS, PAK1, PAK6, PARL, PARP2, PAX6, PAX9, PBK, PCDH19, PCLAF, PCNA, PDCD5, PDCD6, PDK1, PEDS1, PERP, PES1, PFKFB4, PFN2, PGF, PGK1, PGM2, PGM2L1, PI3, PIGX, PIMREG, PIR, PITX1, PKM, PKP1, PKP2, PKP3, PLA2R1, PLAAT1, PLAU, PLD1, PLEKHG3, PLEKHG4B, PLEKHH1, PLK4, PLOD2, PLP2, PMAIP1, PNO1, PNPT1, POLA2, POLD2, POLE2, POLQ, POLR2H, POLR3G, POPDC3, PPAT, PPFIA4, PPIF, PPIL1, PPM1G, PPME1, PPP2R2C, PRAME, PRC1, PRIM1, PRKDC, PRKX, PRPF19, PRPS2, PRR5, PRXL2A, PSAT1, PSMD14, PSME4, PSMG1, PSMG3, PTDSS1, PTGFRN, PTHLH, PTPRZ1, PTS, PTTG1, PXYLP1, RAB38, RAB5IF, RACGAP1, RAD51, RAD51AP1, RAD54B, RAE1, RANBP1, RANGAP1, RAP2B, RAPGEFL1, RBL1, RCC2, RCCD1, RFC4, RFC5, RFWD3, RHBDD3, RHCG, RHNO1, RHOV, RIOK1, RIPK4, RMI2, RNASEH2A, RNF168, RNF217, RNF7, RPL17, RPL39L, RPP25, RPP40, RRM2, RSRC1, RTKN, RUMY1, RUMY2, RUMY3, RUSC1, RUVBL1, S100A11, S100A16, S100A2, S1PR5, SAC3D1, SACK1A, SACK1B, SACK1C, SACK1F, SACK1G, SACK1H, SAPCD2, SASS6, SDC1, SDHAF3, SDK2, SDR42E1, SELENOI, SEMA4B, SERPINB13, SERPINB3, SERPINB4, SERPINE2, SESN3, SFN, SFXN1, SGO2, SGPL1, SHCBP1, SHMT2, SHOX2, SIAH2, SINHCAF, SIX1, SIX2, SIX4, SKP2, SLC13A5, SLC16A1, SLC16A9, SLC1A4, SLC25A39, SLC2A1, SLC35G1, SLC38A1, SLC3A2, SLC4A11, SLC6A8, SLC7A5, SMC4, SMC6, SMS, SNAI2, SNAPC1, SNRPA1, SNRPD1, SNRPD2, SNRPF, SNRPG, SORD, SOX15, SOX2, SPAG5, SPAST, SPC25, SPDL1, SPOCK1, SPP1, SPRR2B, SPRR3, SRD5A1, SSX2IP, STAP2, STARD5, STON2, STRBP, STYK1, SULF1, SULF2, SUSD4, SUV39H2, SYT1, TARS1, TBC1D7, TBL1XR1, TBX1, TCF3, TDG, TDP1, TENM2, TENM4, TET1, TFAP2A, TFAP2C, TGFA, THNSL1, THOC3, TICRR, TIMELESS, TIMM8A, TIPIN, TK1, TLCD3A, TLL2, TMEM117, TMEM132A, TMEM14A, TMEM158, TMEM177, TMEM237, TMEM40, TMEM41A, TMPO, TMPRSS4, TMTC3, TNFRSF18, TNNT1, TNS4, TOP1MT, TOP2A, TOPBP1, TP63, TPBG, TPD52, TPD52L1, TPI1, TPRKB, TPX2, TRABD, TRIM29, TRIM59, TRIM7, TRIP13, TROAP, TSKU, TTC22, TTK, TTLL12, TUBB, TUBG1, TUFT1, TWF1, TXNDC17, TYMS, U2SURP, UBE2C, UBE2S, UBE2T, UBXN7, UCHL1, UCHL3, UCK2, UGT1A1, UGT1A10, UGT1A6, UGT1A7, UGT8, UMPS, UNG, UPK1B, UQCC2, UQCC3, USP31, UTP25, VANGL2, VRK1, VSNL1, VWDE, WASF1, WDHD1, WDR12, WDR4, WDR43, WDR5, WDR72, WDR75, WNT5A, XPO5, XPOT, XPR1, XXYLT1, YDJC, YEATS2, YEATS4, ZC3H8, ZIC2, ZMYND19, ZNF273, ZNF367, ZNF750, ZNG1E, ZWILCH, ZWINT

Column: CTM2-15-e70177-s001.xlsx-Common_DEGs-Unnamed_10
Genes (1069): ABCA3, ABCA6, ABCA8, ABCC6, ABI3BP, ABLIM3, ACACB, ACKR4, ACOXL, ACP5, ACSL4, ACSL5, ACSS3, ACTA2, ACVRL1, ADA2, ADAMTS8, ADAMTS9, ADAMTSL3, ADARB1, ADCY4, ADCY9, ADGRD1, ADGRE1, ADGRE5, ADGRF5, ADGRG6, ADGRL4, ADH1B, ADRB1, ADRB2, AFF3, AGER, AGR3, AGTPBP1, AGTR1, AGTR2, AHCYL2, AIF1, AIF1L, AKAP12, AKAP13, ALDH1A2, ALDH2, ALKAL2, ALOX5, ALOX5AP, AMIGO2, ANG, ANGPT1, ANGPTL1, ANK2, ANKRD29, ANOS1, ANPEP, ANXA3, ANXA5, ANXA6, AOC3, AP1S2, APBB1IP, APH1B, APOC1, APOLD1, AQP1, AQP3, AQP4, ARAP2, ARAP3, ARFGEF3, ARHGAP15, ARHGAP18, ARHGAP20, ARHGAP24, ARHGAP25, ARHGAP29, ARHGAP42, ARHGAP44, ARHGAP45, ARHGAP6, ARHGDIB, ARHGEF2, ARHGEF3, ARHGEF6, ARID4A, ARL6IP5, ARMCX1, ARRB1, ASAH1, ASPA, ATOH8, ATP10A, ATP11A, ATP13A4, ATP1A2, ATP2C2, ATP8A1, AXL, B3GNT7, BCAM, BCHE, BDH2, BHLHE41, BIRC3, BKGD, BMP2, BMPR2, BORCS7, BTBD9, BTC, BTG2, BTK, BTNL9, C14orf132, C16orf54, C16orf89, C1QA, C1QC, C1QTNF7, C1orf116, C1orf162, C1orf198, C2, C3, C4A, C4B, C4BPA, C5, C5AR1, C7, CA13, CA3, CA4, CAB39L, CABLES1, CACNA1D, CACNA2D2, CADM1, CADPS2, CALCRL, CALHM2, CAMK2N1, CAPN3, CAPN8, CARD8, CAT, CAV1, CAV2, CAVIN2, CBX7, CCDC102B, CCDC68, CCDC69, CCDC85A, CCDC92, CCDC9B, CCN2, CCN5, CCND3, CCR1, CCR2, CCRL2, CD151, CD163, CD300LF, CD302, CD36, CD47, CD52, CD53, CD55, CD59, CD69, CD74, CD81, CD83, CD84, CD86, CD93, CDH5, CDH6, CDKN1C, CDO1, CEACAM6, CEBPD, CELF2, CEMIP2, CEP112, CFAP221, CFD, CFI, CFL2, CFLAR, CFTR, CGN, CGNL1, CHI3L2, CHIA, CHRDL1, CISH, CITED2, CLDN11, CLDN18, CLDN5, CLEC10A, CLEC12A, CLEC14A, CLEC1A, CLEC3B, CLIC2, CLIC3, CLIC5, CLU, CNR1, CNRIP1, CNTN4, COBL, COL13A1, COL14A1, COL4A3, COL4A4, COL6A5, COL6A6, COL8A1, COLEC12, COTL1, COX7A1, CPA3, CPAMD8, CPEB3, CPEB4, CPED1, CPM, CPQ, CRACDL, CREBL2, CREBRF, CRIP1, CRIP2, CRISPLD2, CRTAC1, CRYL1, CSF1R, CSF2RB, CSF3R, CSRNP1, CSRP1, CST3, CST7, CTDSPL, CTSD, CTSE, CTSH, CTSO, CTSS, CXCL16, CXCL17, CYB5A, CYBB, CYBRD1, CYFIP2, CYP27A1, CYP2U1, CYP4B1, CYP4V2, CYRIA, CYSLTR1, CYSTM1, CYYR1, DAAM2, DAB2, DAPK1, DAPK2, DCHS1, DCN, DCSTAMP, DDAH1, DENND2A, DENND3, DENND4C, DEPP1, DISP1, DIXDC1, DKK2, DLC1, DMBT1, DNAJC15, DNALI1, DOCK10, DOCK11, DOCK2, DOCK4, DOCK8, DPEP2, DPP4, DPT, DPYD, DPYSL2, DRAM1, DTX4, DUOX1, DUSP1, DUSP6, DUSP8, EBF1, ECM2, ECRG4, EDNRA, EDNRB, EFEMP1, EGFL7, EIF4E3, ELAPOR2, ELMO1, EMCN, EMP2, ENG, ENPP2, ENPP4, ENTREP1, EPAS1, EPB41L2, EPB41L4A, EPB41L5, EPDR1, EPOR, ERAP2, ERG, ESAM, ESYT3, ETS1, ETV1, EVI2A, EVI2B, F8, FABP4, FAM107A, FAM107B, FAM13B, FAM149A, FAM162B, FAM184A, FAM20A, FAM241A, FAS, FAT3, FAT4, FAXDC2, FBLN5, FBP1, FCER1A, FCER1G, FCGR2A, FCGRT, FCHO2, FERMT2, FERMT3, FGD2, FGD3, FGD4, FGD5, FGF7, FGFR4, FGG, FGL2, FGR, FHL1, FHL5, FIBIN, FIG4, FILIP1, FILIP1L, FLRT3, FLVCR2, FMO2, FMO5, FNIP2, FOLR1, FOLR2, FOS, FOSB, FOXA2, FOXF1, FOXP1, FPR3, FRMD3, FRMD4A, FRZB, FUCA1, FXYD6, FYCO1, FYN, FZD4, GAB2, GAB3, GABRB2, GADD45B, GALNT10, GAS6, GAS7, GATA2, GATA6, GBP3, GCA, GDF10, GGTA1, GGTLC1, GIMAP1, GIMAP2, GIMAP4, GIMAP5, GIMAP6, GIMAP7, GIMAP8, GJA4, GK, GLCCI1, GLDN, GLIPR2, GLRX, GMFG, GNAQ, GNG11, GNG2, GPD1, GPD1L, GPM6A, GPR183, GPR65, GPRC5A, GPX3, GRAMD2A, GRIA1, GRK5, GSAP, GSTM5, GUCY1A2, GYPC, HACD4, HAVCR2, HBA2, HBB, HDC, HGF, HHIP, HLA-DMA, HLA-DMB, HLA-DOA, HLA-DPA1, HLA-DQA1, HLA-DQA2, HLA-DQB1, HLA-DQB2, HLA-DRA, HLA-DRB1, HLA-E, HLF, HLX, HMCN1, HNMT, HOPX, HPCAL1, HPGD, HPGDS, HSD17B11, HSD17B4, HSD17B6, HSDL2, HSPA12B, HSPB8, HYAL1, ICAM1, ICAM2, ID2, ID4, IFIT1, IFIT2, IFIT3, IFIT5, IFT57, IGFBP7, IGIP, IGSF10, IGSF6, IKZF1, IL10RA, IL11RA, IL18R1, IL1R1, IL33R, IL6R, IL6ST, IL7R, INMT, IQGAP2, IQSEC1, IRAG1, IRAK3, IRF8, ITGA1, ITGA8, ITGA9, ITGAL, ITGAM, ITGB2, ITGBL1, ITM2A, JADE1, JAM2, JAM3, JAML, JCAD, JCHAIN, JDP2, JMJD1C, JUN, JUND, KANK2, KANK3, KAT2B, KCNAB1, KCNJ8, KCNK3, KCNQ1, KCNT2, KCTD12, KDR, KIAA0040, KIF13B, KL, KLF2, KLF6, KLF9, KLHDC1, KLHL6, KMO, KRT7, LAIR1, LAMA2, LAMB2, LAMP3, LAPTM5, LAT2, LATS2, LCP1, LDB2, LEPR, LEPROT, LHFPL6, LIFR, LIMCH1, LIMD1, LIMS2, LIPA, LIPH, LMBRD1, LMO2, LMO3, LMO7, LMOD1, LPCAT1, LPIN2, LPXN, LRCH2, LRRC32, LRRC36, LRRFIP1, LRRK2, LRRN4, LST1, LTA4H, LTBP2, LURAP1L, LY86, LYVE1, LYZ, MACF1, MACROD2, MAGI1, MAGI3, MAL, MAMDC2, MAN1C1, MAOA, MAP2, MAP3K3, MAP3K8, MAPRE2, MARCO, MBIP, MBNL2, MCEMP1, MCTP1, MECOM, MEF2C, MFAP4, MFNG, MFSD2A, MGAT4A, MGLL, MGP, MICAL2, MITF, MLPH, MMRN2, MNDA, MOB3B, MPDZ, MPEG1, MPP1, MRAS, MRC1, MS4A4A, MS4A6A, MS4A7, MSLN, MSR1, MSRB3, MT1M, MTARC2, MTHFR, MTURN, MUC1, MUC15, MVB12B, MXD4, MYADM, MYCT1, MYH10, MYO15B, MYO1B, MYO5C, MYO9A, MYOCD, MYRF, MYZAP, N4BP2L1, NAPSA, NCF4, NCKAP1L, NCOA7, NDNF, NEBL, NEDD4L, NEDD9, NES, NEXN, NFASC, NFATC2, NFIB, NFIX, NFKBIZ, NINJ2, NKX2-1, NLRC4, NNMT, NOSTRIN, NOTCH4, NPC2, NPR1, NR2F1, NR3C1, NR3C2, NR4A1, NR4A2, NR4A3, NRGN, NRROS, NTN4, OCLN, OGN, OLFML3, OLR1, OSCAR, OTULINL, P2RY14, PAG1, PALM2AKAP2, PAPSS2, PAQR5, PAQR8, PARD3B, PARD6B, PARM1, PARVA, PARVG, PCDH17, PCDH9, PCDHA10, PCDHA11, PCDHA12, PCDHA2, PCDHA3, PCDHA4, PCDHA6, PCDHAC1, PCDHAC2, PDE4A, PDE4B, PDE4D, PDE4DIP, PDE5A, PDE7B, PDK4, PDLIM2, PDZD2, PEAK1, PEBP4, PECAM1, PEG3, PER1, PGC, PGM5, PGR, PHACTR2, PID1, PIEZO2, PIGR, PIK3R5, PIP5K1B, PJA2, PKDCC, PKNOX2, PLA1A, PLA2G10, PLA2G1B, PLA2G4C, PLAAT3, PLAAT4, PLAC8, PLAC9, PLCE1, PLCL2, PLEKHB1, PLEKHH2, PLN, PLPP3, PLSCR4, PLXNA2, PLXND1, PMP22, PNMA2, PNPLA6, PODN, PODXL, PON3, PPARGC1A, PPM1K, PPP1R12B, PPP1R14A, PRDM16, PRELP, PREX2, PRICKLE2, PRKAR2B, PRKCB, PRKCE, PRKCZ, PRKG1, PRR15L, PRTG, PTGDS, PTGER4, PTGIS, PTPN21, PTPRB, PTPRC, PTPRE, PTPRG, PTPRM, PTPRN2, PTPRO, QKI, QSOX1, RAB11FIP1, RAB11FIP2, RAB17, RAB20, RAB27A, RAB8B, RAI2, RALGAPA2, RAMP3, RAP1A, RAPGEF2, RARA, RASA4, RASEF, RASL12, RASSF2, RASSF3, RBM47, RBMS3, RBPMS, RCSD1, RECK, REEP1, REPS2, RERG, RETN, RFTN1, RGCC, RGL1, RGL3, RGS3, RGS5, RHEX, RHOB, RHOBTB2, RHOJ, RHOU, RILPL2, RMDN2, RNASE1, RNASE4, RNASE6, RNF125, RNF145, ROBO2, ROBO4, ROR1, RORC, ROS1, RPS6KA2, RRAD, RTKN2, RUNDC3B, RUNX1T1, RXFP1, S100A4, SAMD9L, SAMHD1, SASH1, SATB1, SCARA5, SCARF1, SCEL, SCGB3A1, SCGB3A2, SCN1A, SCN4B, SCNN1B, SDC2, SDC4, SDCBP, SDR16C5, SEC22C, SECISBP2L, SELENBP1, SELENOP, SELP, SELPLG, SEMA3B, SEMA3G, SEPTIN4, SERINC1, SERPINA1, SERPING1, SESN1, SESTD1, SFTA2, SFTPA1, SFTPA2, SFTPB, SFTPC, SFTPD, SFXN3, SGCD, SGMS2, SH2D3C, SH3BGRL, SH3BGRL2, SH3BP5, SH3D19, SH3KBP1, SHANK2, SHANK3, SHE, SHROOM3, SHROOM4, SIDT2, SIGLEC1, SIK2, SLA, SLAIN1, SLC11A1, SLC15A3, SLC16A4, SLC16A5, SLC1A1, SLC22A3, SLC24A3, SLC26A9, SLC27A3, SLC34A2, SLC35A1, SLC39A8, SLC40A1, SLC46A2, SLC46A3, SLC47A1, SLC4A4, SLC7A2, SLC7A7, SLC8A1, SLCO2A1, SLCO2B1, SLIT2, SLIT3, SMAD6, SMAD9, SNED1, SNRK, SNTB1, SNX25, SNX30, SOBP, SOD3, SORBS1, SORBS2, SORT1, SPARCL1, SPATA13, SPATA18, SPATA6, SPOCK2, SPON1, SPRED1, SPRY1, SPRY4, SPTBN1, SRGN, ST3GAL5, ST3GAL6, ST6GALNAC3, ST7, STAC, STARD13, STARD9, STEAP4, STK17B, STOM, STX12, STX2, STX7, STXBP1, SULT1A1, SULT1A2, SUSD2, SVEP1, SYBU, SYNC, SYNE1, SYNPO, SYNPO2, TACC1, TAGAP, TAGLN, TAPT1, TBC1D9, TBX2, TBX5, TBXAS1, TCEAL2, TCEAL7, TCF21, TCIM, TDRD10, TENT5A, TENT5C, TFEC, TFPI, TGFBR2, TGFBR3, THBS1, THEMIS2, THSD4, THSD7A, TIE1, TIMP2, TIMP3, TJP1, TLE2, TLR4, TLR8, TM4SF18, TM6SF1, TMC5, TMED5, TMEM100, TMEM108, TMEM119, TMEM125, TMEM163, TMEM170B, TMEM178A, TMEM204, TMEM243, TMEM245, TMEM273, TMEM47, TMPRSS2, TMT1A, TMX4, TNFRSF19, TNFRSF1B, TNFSF13, TNFSF13B, TNNC1, TNS1, TNS2, TNS3, TNXB, TPK1, TPPP3, TRAK2, TREM1, TREM2, TRIB1, TRIM22, TRPC6, TRPV2, TSC22D1, TSC22D3, TSPAN12, TSPAN4, TSPAN8, TTC28, TUBA1A, TXNDC11, TXNIP, TYROBP, UACA, UBA7, UBL3, UNC13B, USP53, UTRN, VAMP5, VASN, VEGFD, VEPH1, VGLL3, VIM, VIPR1, VNN2, VSIG2, VSIG4, VSIR, VWA5A, VWF, WFDC1, WFS1, WIF1, WWC1, WWC2, ZBED3, ZBTB16, ZBTB20, ZBTB46, ZCCHC24, ZEB2, ZFPM2, ZMAT1, ZNF106, ZNF331, ZNF385B, ZNF677, ZNF704

Column: CTM2-15-e70177-s001.xlsx-Common_DEGs-Squamous_cell_carcinoma-Stage_III-IV
Genes (818): ABCA13, ABCC1, ABCC5, ABTB3, ACKR3, ACTL6A, ACVR1C, ADA, ADAM23, ADGRF4, ADH7, ADM, ADSL, AHCY, AHNAK2, AIMP2, AK4, AKR1B10, AKR1C1, AKR1C2, AKR1C3, ALDH3A1, ALDH3B2, ALDOA, ALDOC, ALG3, ALKBH2, ALYREF, AMMECR1, ANLN, ANXA8, APOBEC3B, ARHGEF4, ARL4D, ARTN, ASPM, ATAD2, ATP11B, ATP23, ATP2A2, ATP5MC1, AUNIP, AURKA, AURKB, B3GNT5, B4GALT4, BAIAP2L1, BCL11A, BDH1, BID, BIK, BIRC5, BLM, BMAL2, BMP7, BNC1, BOLA3, BOP1, BRCA1, BRCA2, BRI3BP, BRIP1, BRIX1, BUB1, BUB1B, BYSL, BZW2, CA12, CA9, CACNA2D3, CALB1, CAPNS2, CARM1, CBLC, CCDC138, CCDC150, CCDC34, CCDC86, CCL26, CCNA2, CCNB1, CCNB2, CCNE1, CCNE2, CCT3, CCT4, CCT6A, CD109, CDC20, CDC25A, CDC25C, CDC45, CDC6, CDCA2, CDCA3, CDCA4, CDCA5, CDCA7, CDCA8, CDCP1, CDH1, CDK1, CDK4, CDK5R1, CDKN3, CEL, CELSR2, CENPA, CENPE, CENPF, CENPH, CENPI, CENPK, CENPL, CENPM, CENPN, CENPO, CENPU, CEP152, CEP55, CEP76, CERS3, CFAP20DC, CFAP251, CHAC2, CHAF1A, CHEK1, CHEK2, CHP2, CHRM3, CHTF18, CKAP2, CKAP4, CKAP5, CKMT1A, CKMT1B, CKS1B, CKS2, CLCA2, CLDN1, CLNS1A, CLSTN1, CMAS, CMSS1, CNFN, CNTNAP2, COA6, COCH, COL11A1, COL17A1, COL4A6, COL7A1, CPSF3, CSE1L, CSRP2, CSTA, CSTF2, CTSV, CXCL14, CYP2S1, CYP4F2, CYP4F3, DAPL1, DBF4, DCAF13, DCUN1D1, DCUN1D5, DDIAS, DDIT4, DDR1, DDX39A, DDX55, DEPDC1, DEPDC1B, DEPDC7, DGKA, DIO2, DIP2B, DKC1, DLGAP5, DLX6, DMRT2, DMRTA2, DNA2, DNAJB11, DNAJC9, DNMT3A, DNMT3B, DNPH1, DPP3, DQX1, DSC2, DSC3, DSCC1, DSG2, DSG3, DSN1, DSP, DTL, E2F7, E2F8, ECT2, EEF1AKMT4, EFNA4, EFS, EGLN3, EHHADH, EIF3B, EIF4EBP1, ELOVL6, EMC9, ENO1, EPHB3, EPN3, ERCC6L, ERO1A, ESPL1, ESRP1, EXO1, EXOSC3, EXOSC4, EYA2, EZH2, F12, F2RL1, F2RL2, FAM162A, FAM169A, FAM220A, FANCA, FANCD2, FANCG, FANCI, FASTKD4, FAT2, FBL, FBN2, FBXO32, FBXO41, FBXO45, FEN1, FERMT1, FGF11, FGFBP1, FIGNL1, FKBP4, FLAD1, FOXE1, FOXM1, FOXRED2, FRMD6, FSCN1, FSTL5, FXR1, FXYD3, G2E3, GALNT14, GAPDH, GART, GCAT, GCLC, GCLM, GCSH, GDA, GDAP1, GEMIN2, GEN1, GGCT, GGH, GINS1, GINS2, GINS3, GJB3, GJB5, GJB6, GMNN, GMPS, GNPNAT1, GOLGA8A, GPC1, GPHRA, GPHRB, GPI, GPN1, GPR87, GPX2, GPX7, GREM1, GRHL1, GRHL3, GRIN2D, GRIP1, GSDMC, GTPBP8, GTSE1, H2AC8, H2AX, H2BC5, H2BC7, HDHD5, HELLS, HES1, HES2, HILPDA, HJURP, HMGA2, HMGB3, HMMR, HOMER3, HOXA1, HOXA10, HOXB7, HOXC6, HOXC9, HOXD10, HOXD11, HPRT1, HRAS, HS3ST3A1, HS6ST1, HS6ST2, HSD17B1, HYLS1, IDH2, IGF2BP2, IGF2BP3, IGFBP2, IGFBP3, IGSF9, IL36G, ILF2, INTS13, INTS7, IQGAP3, IRF6, IRX4, ITGA6, ITGB4, ITGB8, IVL, JAG1, JAG2, JPT1, JPT2, JUP, KCNK1, KCTD1, KDELR3, KDM5B, KIF11, KIF14, KIF15, KIF18A, KIF18B, KIF20A, KIF23, KIF2C, KIF4A, KIFC1, KLC3, KLF5, KLHL13, KNL1, KNSTRN, KNTC1, KPNA2, KREMEN1, KRT10, KRT13, KRT14, KRT15, KRT16, KRT17, KRT19, KRT5, KRT6A, KRT6B, KRTCAP3, KRTDAP, LAD1, LAGE3, LAMA1, LCLAT1, LDHA, LDLRAD3, LEF1, LGALS7, LGALS7B, LIG1, LMNB1, LMNB2, LPAR3, LRATD1, LRP8, LRRC1, LRRC8D, LSG1, LSM5, LSM7, LSR, LTB4R, LY6D, LY6K, LYPD3, LYPD6B, MACROH2A2, MAD2L1, MAGEA3, MAGEA6, MAGEF1, MAP3K13, MAPK6, MARK1, MARVELD3, MB, MCM10, MCM2, MCM3, MCM4, MCM5, MCM6, MCM7, MCM8, MELK, MELTF, MICAL3, MICALL1, MIS18A, MKI67, MLLT11, MMP1, MMP10, MMP11, MMP12, MMP14, MMP3, MNAT1, MORC2, MPHOSPH9, MRAP2, MRGBP, MRPL12, MRPL3, MRPL36, MRPL47, MRPS12, MSH6, MSI2, MSTO1, MTCL1, MTFP1, MTFR2, MTIF2, MUCL1, MXRA5, MYBL2, MZT2A, MZT2B, NCAPD2, NCAPG, NCAPG2, NCAPH, NCBP2, NCBP2AS2, NDC1, NDC80, NDRG1, NDUFS6, NEB, NECTIN1, NECTIN4, NEK2, NELFCD, NETO2, NHERF1, NHS, NIFK, NIPSNAP1, NIT2, NMB, NME1, NME2, NOP56, NOX4, NPM3, NR2C2AP, NRARP, NRIP3, NSUN2, NTRK2, NTS, NUDT1, NUDT11, NUF2, NUP107, NUP155, NUP205, NUP37, OIP5, OLA1, OPA1, ORC5, ORC6, OVOL1, P3H4, PAFAH1B3, PAICS, PAK1, PAK6, PARL, PARP2, PAX6, PAX9, PBK, PCDH19, PCLAF, PCNA, PDCD5, PDK1, PEDS1, PERP, PES1, PFKFB4, PFN2, PGF, PGK1, PGM2, PHF5A, PI3, PIGX, PIMREG, PIR, PITX1, PKM, PKP1, PKP2, PKP3, PLA2R1, PLAAT1, PLAU, PLD1, PLEKHG3, PLEKHG4B, PLEKHH1, PLK4, PLOD2, PLP2, PMAIP1, PNO1, PNPT1, POLA2, POLD2, POLE2, POLQ, POLR2H, POLR3G, POPDC3, PPAT, PPFIA4, PPIF, PPIL1, PPM1G, PPME1, PPP2R2C, PRAME, PRC1, PRIM1, PRKDC, PRKX, PRPF19, PRPS2, PRR5, PRXL2A, PSAT1, PSMD14, PSME4, PSMG1, PSMG3, PTDSS1, PTGFRN, PTHLH, PTPRZ1, PTS, PTTG1, PXYLP1, RAB38, RAB5IF, RACGAP1, RAD51, RAD51AP1, RAD54B, RAE1, RANBP1, RANGAP1, RAP2B, RAPGEFL1, RBL1, RCC2, RCCD1, RFC4, RFC5, RFWD3, RHBDD3, RHCG, RHNO1, RHOV, RIOK1, RIPK4, RMI2, RNASEH2A, RNF168, RNF217, RNF7, RPA3, RPL17, RPL39L, RPP25, RPP40, RRM2, RSRC1, RTKN, RUMY1, RUMY2, RUMY3, RUSC1, RUVBL1, S100A11, S100A16, S100A2, S1PR5, SAC3D1, SACK1A, SACK1B, SACK1C, SACK1F, SACK1G, SACK1H, SAPCD2, SASS6, SDC1, SDHAF3, SDK2, SDR42E1, SELENOI, SEMA4B, SERPINB13, SERPINB3, SERPINB4, SERPINE2, SESN3, SFN, SFXN1, SGO2, SGPL1, SHCBP1, SHMT2, SHOX2, SIAH2, SINHCAF, SIX1, SIX2, SIX4, SKP2, SLC13A5, SLC16A1, SLC16A9, SLC1A4, SLC25A39, SLC2A1, SLC35G1, SLC38A1, SLC3A2, SLC4A11, SLC6A8, SLC7A5, SMC4, SMC6, SMS, SNAI2, SNAPC1, SNRPA1, SNRPD1, SNRPD2, SNRPF, SNRPG, SORD, SOX15, SOX2, SPAG5, SPAST, SPC25, SPDL1, SPOCK1, SPP1, SPRR2B, SPRR3, SRD5A1, SSX2IP, STAP2, STARD5, STMP1, STON2, STRBP, STYK1, SULF1, SULF2, SUSD4, SUV39H2, SYT1, TARS1, TBC1D7, TBL1XR1, TBX1, TCF3, TDG, TDP1, TENM2, TENM4, TET1, TFAP2A, TFAP2C, TGFA, THNSL1, THOC3, TICRR, TIMELESS, TIMM8A, TIPIN, TK1, TLCD3A, TLL2, TMEM117, TMEM132A, TMEM14A, TMEM158, TMEM177, TMEM237, TMEM40, TMEM41A, TMPO, TMPRSS4, TMTC3, TNFRSF18, TNNT1, TNS4, TOMM22, TOP1MT, TOP2A, TOPBP1, TP63, TPBG, TPD52, TPD52L1, TPI1, TPRKB, TPX2, TRIM29, TRIM59, TRIM7, TRIP13, TROAP, TSKU, TTC22, TTK, TTLL12, TUBB, TUBG1, TUFT1, TWF1, TXNDC17, TYMS, UBE2C, UBE2S, UBE2T, UCHL1, UCHL3, UCK2, UGT1A1, UGT1A10, UGT1A6, UGT1A7, UGT8, UMPS, UNG, UPK1B, UQCC2, UQCC3, USP31, UTP25, VANGL2, VRK1, VSNL1, VWDE, WASF1, WDHD1, WDR12, WDR4, WDR43, WDR5, WDR72, WDR75, WNT5A, XPO5, XPOT, XPR1, XXYLT1, YDJC, YEATS2, YEATS4, ZC3H8, ZIC2, ZMYND19, ZNF273, ZNF367, ZNF750, ZNG1E, ZWILCH, ZWINT
